Paper: PMC6487579
Source: Rummagene, which extracts columns of genes from supplementary tables. Genes are given as human symbols even where the study used another organism, and not in the table's order.

Column: LSA-2019-00398_TableS7.xlsx-hg19-Name
Genes (21): ATP5PD, HP1BP3, FBXW7, MBNL1, ZNF609, GCN1, CUL1, BRWD1, USP9Y, DGKB, ERVMER34-1, ATXN2, TOR1B, OAZ1, CDK14, TMEM245, MYO15B, TM9SF3, CIT, HEATR5A, KDM1A
